Paper: PMC11466713
Source: Rummagene, which extracts columns of genes from supplementary tables. Genes are given as human symbols even where the study used another organism, and not in the table's order.

Column: 1672-9145-2024-56-8-1234.nxml--Genes
Genes (24): PIGX, PIGH, PIGF, PIGU, PIGW, GPAA1, PGAP3, PIGN, PGAP2, PIGT, PIGV, PIGG, PIGQ, PIGP, PIGL, PIGO, PIGS, PIGY, PGAP1, PIGB, PIGC, PIGA, PIGM, PIGK

Column: Supplementary_Table_S1.xlsx-Sheet1-Supplementary_Table_S1_List_of_Human_GPI-APs
Genes (137): SMPDL3B, LYPD8, ULBP2, TEX101, TFPI, GAS1, CD52, BST1, ITLN1, GPC2, PRSS41, SPACA4, CD59, NRN1, LY6H, XPNPEP2, GPC1, CNTN1, CEACAM8, LYPD3, EFNA4, PRSS55, VNN1, LY6G6C, ART4, OMG, EFNA5, CD109, IGSF21, LYPD1, NEGR1, ALPL, EFNA2, TECTA, PRNP, GML, FOLR1, LYPD6, LYPD2, UMOD, RECK, MELTF, BST2, MMP25, SPRN, GPC3, CPO, RAET1G, RAET1L, CRIPTO, GFRA1, DPEP3, CNTN2, FOLR2, CNTN3, CNTN6, CDH13, GPC5, LY6G6D, EFNA1, EFNA3, CD14, CEACAM5, RTN4RL1, MDGA2, CPM, GLIPR1L1, NTM, CD160, CD48, LYPD4, ULBP1, TECTB, LYPD6B, NTNG1, LSAMP, VNN2, BCAN, GPIHBP1, CHRNE, GPC4, TREH, NT5E, LY6D, OTOA, RTN4R, DPEP1, RTN4RL2, CD177, ALPP, CNTN4, MDGA1, PRSS21, SEMA7A, ENPP6, LY6L, IZUMO1R, GFRA3, GFRA4, LYNX1, CD24, RGMB, PLET1, LY6E, MMP17, ART3, GP2, GPC6, RGMA, CEACAM7, CNTFR, LYPD5, CNTN5, LY6S, NCAM1, LY6K, MSLN, GFRA2, NRN1L, ULBP3, ALPG, ART1, SPAM1, ALPI, OPCML, CA4, CFC1, TNFRSF10C, PRND, NTNG2, HYAL2, PLAUR, DPEP2, CEACAM6, THY1, PSCA, CD55
